Paper: PMC9846543 (part 6 of 6)
Source: Rummagene, which extracts columns of genes from supplementary tables. Genes are given as human symbols even where the study used another organism, and not in the table's order.

Column: Table1.XLSX-Sheet7-Unnamed_4
Caption: Click here for additional data file
Genes (39): VCAN COL11A1 GCG BGN CHTF18 INCENP CLSPN CDH11 CENPI MSH2 MMP13 LOX COL10A1 SGO1 ASPN POLQ COL5A2 SPARC ECT2 CDC25A COL6A3 CENPN PDGFRB UHRF1 ESPL1 FBLN1 KIF18B FAP MCM2 TIMELESS CHAF1A THY1 BMP1 SERPINE1 FN1 NCAPD2 FEN1 IBSP RAD51AP1

Column: Table1.XLSX-Sheet8-Unnamed_1
Caption: Click here for additional data file
Genes (30): SPARC PDGFRB CA10 CDH11 BGN ASPN EGF COL6A3 GRID2 VCAN INCENP CHAF1A KIF18B IGFBP1 JUN BMP1 APOE TF GINS4 ESCO2 GRIA2 GCG UHRF1 APOB F2 WT1 SERPINE1 ECT2 ERCC6L IBSP
